Paper: PMC10878140
Gene lists read by software from the paper's tables and supplementary files (Rummagene). Names were converted to human gene symbols, whatever the organism studied; row order is not kept.

Column: ijbsv20p1142s1.pdf-7-Unnamed_3
Genes (7): BRSK1 CSNK1E CTBP2 KMT2A PATZ1 PSD2 WDTC1

Column: ijbsv20p1142s1.pdf-8-RNA5-8SN4
Genes (7): ARHGEF10 FMN1 KIF7 LPIN2 PHF19 SEPTIN11 TMTC4

Column: ijbsv20p1142s1.pdf-9-LOC731157
Genes (9): ACOT11 BTBD1 FGF19 LRP1 SAT2 SEMA6B SEPTIN9 SIK3 UBE2Q1

Column: ijbsv20p1142s1.pdf-10-ST3GAL5
Genes (10): AKT2 CREBBP ESRP1 HDAC5 MEX3A NAPA PHF21A POGZ SPNS2 ZFP36L1

Column: ijbsv20p1142s1.pdf-11-DBNDD1
Genes (9): ASIC4 BPTF FAM20C GBX2 HELZ KCNH8 ST3GAL2 ZFHX3 ZFP36L2

Column: ijbsv20p1142s1.pdf-12-XIRP2
Genes (7): ADNP FBXO28 NOTCH3 RND2 TBL1XR1 TGIF1 ZNF787

Column: ijbsv20p1142s1.pdf-13-RCOR3
Genes (8): CUX1 ENAH HERC4 KLF12 PAK2 RDX SRSF6 TP53I13

Column: ijbsv20p1142s1.pdf-14-TLE5
Genes (6): ARHGAP23 BRD2 DDX19B HHIPL1 JAG2 TPM4

Column: ijbsv20p1142s1.pdf-15-CACNA1H
Genes (7): MAST1 NFIC RARG RHBDD2 SP1 TLK1 WASF2

Column: ijbsv20p1142s1.pdf-16-KLHL25
Genes (7): CDX2 CRTAC1 DDX23 IFT52 MORF4L1 NUCKS1 PRR12

Column: ijbsv20p1142s1.pdf-19-CDX2
Genes (21): ACTA1 AFP ALB FGF5 FOXA1 FOXA2 GATA2 GATA4 GATA6 GCM1 HNF4A MSX1 MYL4 NES NODAL NOG PRSS1 REST SOX17 TNNC2 TRDN

Column: ijbsv20p1142s1.pdf-20-ASGR2
Genes (22): ABCA4 ARMC3 CYP19A1 DLX2 EDA FSHR IRS1 IRS4 KCNH5 LEF1 LRP6 MC4R PRAME PRKDC RSPO2 SDC3 SHBG SOX9 SRD5A2 TGFBR2 TTR WNT7B

Column: ijbsv20p1142s1.pdf-25-TFAM
Genes (22): ACO1 ACO2 DLD ECH1 GLUD1 HADHA IDH3A IDH3B IDH3G MDH1 MDH2 ME1 OGDH OGDHL PDHA2 PDK1 PPARGC1B SDHA SDHAF1 SDHB SDHC SUCLG1

Column: ijbsv20p1142s1.pdf-29-SDHA
Genes (21): ATP1A2 ATP1A3 ATP2A1 ATP6V0C ATP6V1C2 ATP6V1E1 ATP8B3 COX14 COX17 COX6C COX7A2 COX8A CYC1 SDHB SDHC SDHD UQCR11 UQCRC1 UQCRC2 UQCRFS1 UQCRH
